Source: Rummagene, which extracts columns of genes from supplementary tables. Genes are given as human symbols even where the study used another organism, and not in the table's order.

Genes (132): ACTB, ADA, APOBEC3C, AVP, BST2, C1QTNF4, C1orf56, CALD1, CAMK1, CAPG, CD44, CD52, CD74, CD9, CDKN2D, CITED2, CKS2, CMTM5, CNRIP1, CRHBP, CTNNBL1, CTTN, CYBA, CYTL1, DAAM1, DEPDC1B, DNTT, DSN1, DUT, DYNLL1, EIF5A, F13A1, FABP5, FAM117A, FCER1A, FCER1G, FERMT1, FSCN1, GAPDH, GATA1, GATA2, GINS2, GLIPR1, GMPR, GNG11, GP9, GSTP1, GYPC, H2AX, HBD, HLA-DPA1, HLA-DPB1, HLA-DQB1, HLA-DRA, HLA-DRB1, HMGB2, HNRNPH1, HOPX, HOXA9, HPGDS, ICAM3, IFI44L, IGFBP7, IGLL1, ISG15, ISYNA1, ITGA2B, JCHAIN, KLF1, LAPTM5, LAT, LIMS1, LPXN, LSP1, LTB, LXN, MGST1, MINPP1, MPO, MPP1, MT-ND5, MYL6, MZB1, NPW, NRGN, OAS2, PDLIM1, PF4, PHGDH, PHKG1, PKIG, PLEK, PPBP, PRDX1, PRSS2, PRSS57, RAP1B, RGCC, RNF130, RPL18A, RPL22L1, RRM2, S100A6, SH3BGRL3, SH3BP5, SLC40A1, SLC44A1, SNCA, SOX4, SPINK2, SRGN, SRM, SYNGR1, TFRC, TGFB1, THBS1, TMEM120B, TMSB4X, TNFSF13B, TP53, TPM1, TPSAB1, TPSB2, TREML1, TUBA1B, TUBA4A, TUBB4B, UBE2C, UBE2S, VIM, WDR74, ZFP36L2
Column: mmc2.xlsx-dsc_regress_integrated_woCC_top-Unnamed_6
Caption: See also Figures S5 and 56 and **Table S1**  Table S1. Top 20 Statistically Significant Genes Differentially Expressed among Each Cluster, Related to Figure 5Cluster identity – Cluster 0: HSC/MPP, Cluster 1: MEP, Cluster 2: LMPP, Cluster 3: GMP, Cluster 4: CMP, Cluster 5: CLP, Cluster 6: GMP, Cluster 7: MEP

Paper: PMC7487781
